Paper: PMC4907307
Source: Rummagene, which extracts columns of genes from supplementary tables. Genes are given as human symbols even where the study used another organism, and not in the table's order.

Column: mmc1.docx-0-Gene_name
Genes (6): CYP1A1, CXCL8, HMOX1, OSGIN1, GCLM, CYP1B1
